Paper: PMC11725497
Source: Rummagene, which extracts columns of genes from supplementary tables. Genes are given as human symbols even where the study used another organism, and not in the table's order.

Column: 41592_2024_2511_MOESM6_ESM.xlsx-human-feature
Genes (1915): A2M AADAT ABCA1 ABCB4 ABCG2 ABHD4 ACAT2 ACCSL ACOT11 ACRBP ACSF2 ACSL4 ACTC1 ACTL8 ACTN1 ACVRL1 ADAD1 ADAM15 ADAM19 ADAMTS1 ADAMTS12 ADAMTS8 ADAP2 ADCK1 ADCY8 ADCYAP1R1 ADD3 ADGRD1 ADGRG1 ADGRG5 ADGRL2 ADM ADORA1 ADRA2B AFAP1L1 AFMID AFP AGL AGPAT2 AHNAK AICDA AIF1L AIFM3 AIMP1 AK4 AKAP12 ALAS1 ALDH1A1 ALDH2 ALDH3A2 ALDOB ALOX12 ALOX15 ALOX15B ALPG ALPI ALPL ALPP AMBN AMOT AMOTL1 AMOTL2 AMPD3 ANGPTL2 ANK3 ANKLE1 ANKRD1 ANKRD18B ANKRD30A ANKRD33 ANKRD35 ANKRD61 ANP32E ANPEP ANTXR2 ANXA1 ANXA2 ANXA3 ANXA6 AOX1 APBA1 APELA APOA1 APOA5 APOBEC3C APOC1 APOE APOL1 APOOL APRT AQP1 AQP3 AQP5 ARC ARGFX ARHGEF15 ARHGEF37 ARID5B ARL4C ARL4D ARMC2 ARMCX1 ARMCX2 ARRDC2 ARRDC3 ARRDC4 ARRDC5 ARSL ART1 ASAH1 ASH2L ASRGL1 ASS1 ATF3 ATG2A ATG3 ATG9B ATOSA ATP12A ATP1B1 ATP2B4 ATP4B ATP6V0A4 ATP6V0D2 ATP6V1E2 ATP8B2 AURKC AXL AZGP1 B2M B3GNT2 B3GNT7 B4GALNT2 BAG2 BAG4 BAK1 BAMBI BANF2 BASP1 BCAT1 BCL11A BCL2 BCL2L10 BCOR BECN2 BEND4 BEST2 BFSP1 BHLHE40 BHMT BICC1 BIK BIN1 BLVRB BMP15 BMP2 BMP4 BMP6 BNIP5 BOD1 BOD1L2 BPGM BRINP2 BRS3 BSND BSPRY BTG2 BTG4 BTN1A1 BTNL3 BTRC C11orf86 C11orf87 C13orf46 C17orf100 C19orf85 C1QTNF3 C1QTNF6 C1R C1orf116 C1orf198 C1orf21 C21orf91 C3orf70 C6orf132 C6orf15 C8B C8orf58 CA1 CA12 CA2 CA4 CA8 CABCOCO1 CACHD1 CACNG3 CACNG6 CADM1 CALB1 CALCB CALD1 CALML3 CAMK2A CAMK2D CAP2 CAPG CAPN13 CAPN2 CAPN5 CAPN6 CARD10 CARMIL1 CARNS1 CAT CAV1 CAVIN1 CBFA2T2 CBLB CBLC CBLN1 CCDC146 CCDC149 CCDC158 CCDC170 CCDC181 CCDC25 CCDC27 CCDC80 CCDC83 CCDC89 CCK CCKBR CCL8 CCN1 CCN2 CCN3 CCN4 CCNA1 CCNB3 CCND1 CCND2 CCNE1 CCNO CCNP CCPG1 CCR7 CCR8 CCT8L2 CD163 CD200 CD24 CD248 CD274 CD276 CD300E CD320 CD36 CD53 CD55 CD6 CD80 CD81 CD9 CDC42EP1 CDC42EP4 CDCA7L CDH11 CDH19 CDH2 CDH3 CDHR1 CDHR2 CDK6 CDKN1A CDKN1C CDKN2AIP CDKN2C CDX1 CDX2 CDX4 CEACAM1 CEACAM6 CEP85L CER1 CFAP418 CFAP58 CFAP92 CFAP97 CFLAR CFP CGA CGB3 CGB5 CGB7 CHAC1 CHDH CHGA CHP2 CHST2 CHST3 CHST4 CIART CIDEC CIMIP2C CIROP CLCN1 CLDN1 CLDN10 CLDN19 CLDN3 CLDN4 CLEC10A CLEC1A CLEC2B CLEC4E CLIC1 CLIC2 CLK4 CLMP CLVS2 CMBL CMYA5 CNIH3 CNKSR3 CNMD CNNM2 CNR2 COL1A1 COL1A2 COL21A1 COL22A1 COL4A1 COL4A2 COL5A1 COMP COPS8 CORO1A COTL1 CPHXL2 CPLX2 CPM CPN1 CPO CPVL CRIP2 CRIPTO CRMP1 CROT CRYBB1 CRYBG1 CRYL1 CSRNP1 CSRNP3 CSRP1 CST1 CST2 CTSE CTSF CTSH CUL2 CUL5 CXADR CXCL12 CXCR4 CYP11A1 CYP19A1 CYP1A1 CYP1B1 CYP24A1 CYP26A1 CYP2B6 CYP2C9 CYP2S1 CYP39A1 CYRIA DAB2 DACT2 DAPK1 DAW1 DAZL DBR1 DCAF8L2 DCDC2 DCLK1 DCLK2 DCSTAMP DCT DDIAS DDIT3 DDIT4 DDIT4L DDX3Y DDX4 DDX53 DENND2C DENND2D DEPDC1 DEPDC7 DEPP1 DEPTOR DGKA DHCR24 DHCR7 DIRAS3 DKK4 DLC1 DLEU7 DLG5 DLK1 DLK2 DLL4 DLX3 DLX5 DNAAF19 DNAH10 DNAH11 DNAH9 DNAJC6 DNASE1L3 DNHD1 DNMT1 DNMT3B DNMT3L DOK7 DOP1A DPP4 DPP6 DPPA2 DPPA4 DPPA5 DPRX DRC11 DRD1 DRGX DSC1 DSG3 DSP DST DUSP1 DUSP4 DUSP5 DUSP6 DUXA DUXB EBLN1 ECM1 EDN2 EDNRB EEIG2 EFCAB8 EFHD1 EFNA1 EFNA4 EFNB3 EFR3B EGFLAM EGLN3 EGR1 EGR2 EGR4 EHD3 EID3 EIF1AY EIF2B2 EIF4A3 ELF3 ELOVL4 ELOVL6 EMP2 EMX1 ENC1 ENDOU ENG ENO2 ENPEP ENPP4 ENTREP1 EOMES EPAS1 EPB41L3 EPCAM EPGN EPHA2 EPHA4 EPHA6 EPHA7 EPHX3 EPS8L1 EPSTI1 ERAS ERBB4 ERG ERRFI1 ERVFRD-1 ERVH48-1 ERVMER34-1 ERVV-1 ERVV-2 ERVW-1 ESRRB ESRRG ETNPPL ETV4 EVA1A EVX2 EXOC3L2 EXPH5 EZHIP F2RL1 F3 F5 FABP2 FABP3 FABP5 FABP7 FADS1 FADS2 FAM110A FAM124A FAM13A FAM151A FAM162B FAM167A FAM234A FAM240A FAM43A FAM47A FAM89A FAM90A1 FAM90A24 FASLG FBLN1 FBLN7 FBN1 FBP1 FBXL20 FBXO47 FBXO5 FBXW12 FCER1A FCER2 FCMR FCRL3 FDFT1 FDPS FGA FGF10 FGF14 FGF19 FGF2 FGF23 FGF4 FGF9 FGFBP1 FGFR1 FGFR2 FGG FHDC1 FHL1 FHL2 FKBPL FLNB FLRT3 FMO1 FMR1NB FN1 FOLR1 FOS FOSB FOXA2 FOXF2 FOXH1 FOXR1 FOXR2 FPR3 FRAT2 FRG2B FRG2C FRMD4B FRMPD4 FRRS1 FRZB FSCN1 FSTL1 FTCD FUT3 FXYD4 FYB1 FZD5 FZD7 GAB1 GABARAPL1 GABRA4 GABRA6 GABRB3 GABRQ GABRR3 GADD45A GADD45B GAGE2A GALK1 GALNT10 GALNT7 GAST GATA2 GATA3 GATA4 GATA5 GATA6 GCH1 GCM1 GCNA GCNT2 GCNT3 GDAP1 GDF11 GDF15 GDF3 GDF9 GDPD1 GDPD2 GEM GEMIN5 GFPT2 GFRA2 GGACT GINS3 GJA1 GJA5 GK GLIPR2 GLS GLUL GLYATL1 GM2A GML GMNC GNA12 GNA14 GNAI1 GNG12 GNPDA2 GNRH2 GPAT3 GPATCH3 GPC3 GPCPD1 GPD2 GPM6B GPR101 GPR155 GPR156 GPR160 GPR161 GPR17 GPR176 GPR78 GPRC5A GPRC5B GPRC5C GPRIN2 GPX2 GPX7 GRAMD2A GRAMD2B GRB7 GREM2 GRHL1 GRHL3 GRIK3 GRK1 GRM6 GRN GSC GSN GSTO1 GSTP1 GUCY1A1 GYPC H1-0 H1-1 H1-2 H1-7 H1-8 H2AC6 H2AZ1 H2BC21 H2BC4 H2BC8 H3-7 H3C1 H3Y1 H3Y2 H4C3 HABP2 HAND1 HAND2 HAO2 HAP1 HAPLN1 HAS2 HAS3 HAVCR1 HAVCR2 HBEGF HCK HDAC9 HDC HEATR9 HEG1 HEPH HERC6 HERPUD1 HEY1 HEYL HHEX HHLA1 HIPK3 HLA-C HLA-F HLA-G HMGCR HMGCS1 HMGCS2 HMOX1 HNF1B HNF4A HNRNPCL3 HOPX HORMAD1 HOXB13 HOXC12 HPCAL4 HPF1 HPGD HRH1 HRNR HS3ST1 HS3ST4 HSD17B1 HSD17B2 HSD3B1 HSF2BP HSPA1A HSPA1B HSPA2 HSPA5 HSPA6 HSPB1 HSPB8 HSPD1 HSPG2 HTR1D HYLS1 ID1 ID2 ID3 IDH1 IDO2 IER3 IER5 IFI16 IFI6 IFITM1 IFITM2 IFITM3 IGFBP1 IGFBP3 IGFBP6 IGSF1 IGSF11 IKZF1 IL17C IL1A IL1RAPL1 IL1RN IL21 IL2RB IL32 IL33 IL36RN IL6R IL6ST IMPDH1 INA INAVA INPP5D INSM2 INSYN2B INTS6L IP6K3 IPO8 IQCF2 IQCN IQGAP2 IQSEC3 IRAG2 IRF4 IRF6 IRGQ IRX4 ISM2 ISOC2 ITGA1 ITGA5 ITGB4 ITGB8 ITIH1 ITIH5 ITM2C IVNS1ABP JADE2 JAG1 JAML JCAD JMY JPH2 JUN JUP KALRN KATNAL1 KCNA1 KCNA3 KCNB1 KCNF1 KCNG3 KCNIP3 KCNJ1 KCNJ16 KCNK10 KCNK9 KCNS2 KCTD12 KDM4E KDM4F KDM5B KDM5D KHDC1L KHDC3L KIAA0040 KIAA1191 KIAA1217 KIF20A KIF21A KIF26B KIF5A KIT KITLG KLB KLF10 KLF17 KLF18 KLF3 KLF4 KLF6 KLHL11 KLHL15 KLHL32 KLHL38 KLHL40 KLK11 KLK13 KLK5 KNG1 KPNA7 KRT16 KRT17 KRT18 KRT19 KRT23 KRT7 KRT73 KRT8 KRT80 KRTAP24-1 KRTAP4-1 KYNU L1TD1 LACRT LAD1 LAMA1 LAMB1 LAMB4 LAMC2 LAMP2 LAMP5 LANCL3 LARGE2 LBH LCP1 LDAF1 LDB3 LDHA LDLR LEF1 LEFTY1 LEFTY2 LEP LEUTX LGALS16 LGALS2 LGALS3 LGALS3BP LGMN LGR4 LGR5 LHX1 LILRA6 LIMA1 LIMCH1 LIPC LIPG LIPH LIPI LITAF LMBR1L LMOD3 LNP1 LOC122394732 LOC122455340 LOC124901872 LPAR2 LPAR3 LPAR5 LPCAT3 LRATD1 LRIT2 LRP2 LRP4 LRRC10B LRRC17 LRRC32 LRRC58 LRRC7 LRRIQ4 LRRTM3 LTA LUZP4 LY6E LY6G6C LYN LYPD3 LYPD5 LYPD6B LYZ MACIR MAEL MAGEA11 MAGEA12 MAGEA3 MAGEA4 MAGEA6 MAGEB2 MAGEB3 MAGED1 MAGED2 MAGEE2 MAJIN MAK MAN1C1 MAP10 MAP1A MAP1B MAP3K7CL MAP4K1 MAP9 MARCHF4 MARCKS MARVELD2 MBD3L2 MBD3L2B MBD3L3 MBD3L5 MBNL3 MCAM MCF2 MCIDAS MCL1 MCTP2 MET MEX3B MFN1 MFSD2A MGAT4C MGST1 MIXL1 MKRN1 MLF1 MLLT11 MMP2 MNDA MOGAT2 MOS MOSPD1 MPP1 MRGPRE MRGPRX1 MROH9 MSANTD5 MSC MSH6 MSLN MSMO1 MSN MSRA MSX2 MT1G MT1H MT1X MTMR14 MTNR1A MUC1 MUC15 MUC4 MUCL1 MUCL3 MUSK MVD MX1 MXD1 MXRA8 MYBPHL MYC MYCL MYCN MYCT1 MYD88 MYEOV MYL4 MYLIP MYO10 MYO15A MYO16 MYOCOS MYOD1 MYOF MYOZ2 MYRF NAALAD2 NABP1 NAGA NANOG NANOGNB NATD1 NAV1 NCBP2AS2 NCCRP1 NDRG2 NECTIN4 NEDD9 NEFH NEFL NEFM NEO1 NET1 NEU3 NEUROD4 NFIA NFKBIA NFYA NIBAN1 NID1 NID2 NIM1K NINJ1 NIPAL1 NKX2-5 NKX2-6 NKX3-1 NLGN3 NLRP11 NLRP13 NLRP4 NLRP5 NLRP7 NLRP9 NMI NMU NNT NODAL NOS2 NPAP1 NPC1L1 NPFFR1 NPM2 NPNT NPTX1 NPTX2 NPY1R NQO1 NR1H4 NR2E1 NR2F2 NR3C2 NR6A1 NRAP NRBP2 NRCAM NRIP3 NRP1 NTRK3 NTSR1 NUAK1 NUAK2 NUDT12 NXF3 NXPE2 NYX OAT OCLN ODAM OLAH OLFM1 OLFM3 OLFML2B OLFML3 OLR1 OOEP OOSP2 OOSP4A OOSP4B OPN1LW OPRD1 OR10G8 OR10Z1 OR11A1 OR13A1 OR1J1 OR1J2 OR1K1 OR1L1 OR2S2 OR2T6 OR2V2 OR2Z1 OR51A7 OR5A1 OR6B2 OR6F1 OR8B4 OR9Q1 ORAI3 OSBPL10 OSM OSR2 OTUB2 OTX2 OVOL1 OXGR1 P2RY6 P4HA1 PABIR3 PABPN1L PADI1 PADI6 PAG1 PAGE2B PALM2AKAP2 PAMR1 PAPOLB PAQR9 PARP12 PARP14 PARP9 PASD1 PAX6 PBDC1 PCDH1 PCDH18 PCDH19 PCDH7 PCDH8 PCDH9 PCDHAC2 PCDHB10 PCDHB7 PCDHB8 PCDHGA11 PCDHGA4 PCDHGA8 PCDHGB3 PCDHGB7 PCDHGC4 PCDHGC5 PCP2 PCP4L1 PCSK9 PDCD4 PDCL3 PDE2A PDE3A PDE8B PDGFA PDGFRA PDK3 PDLIM1 PDLIM2 PDPN PDZRN4 PEAR1 PEG10 PERP PEX11A PFKFB3 PGA5 PGBD4 PGBDF PGC PGCKA1 PGF PGM1 PGRMC1 PHACTR3 PHEX PHGDH PHLDA1 PHLDA2 PHLDB2 PHLDB3 PHOSPHO1 PI16 PIK3AP1 PIK3IP1 PIK3R5 PIM1 PIM2 PIMREG PIP5K1B PITPNM2 PITX2 PKD1 PKDREJ PKIA PKP2 PKP3 PLA2G15 PLA2G2A PLA2G2F PLA2G4F PLAAT5 PLAU PLBD1 PLCD1 PLCXD2 PLD3 PLD4 PLEK2 PLEKHA6 PLEKHB1 PLEKHF1 PLEKHF2 PLEKHG1 PLEKHO2 PLIN2 PLK2 PLLP PLOD1 PLP1 PLPP1 PLPP2 PLS1 PLS3 PLSCR1 PLTP PLXDC2 PLXNA2 PLXNA4 PLXNB1 PLXNB3 PMAIP1 PMEPA1 PMP2 PNMA1 PNMA5 PNP PNRC1 PODXL POGLUT3 POU2AF2 POU5F1 PPFIA4 PPM1D PPP1R14A PPP1R15A PPP1R17 PPP1R3A PPP1R3B PPP1R3C PPP1R3D PPT1 PRAME PRAMEF11 PRAMEF12 PRAMEF13 PRAMEF14 PRAMEF15 PRAMEF17 PRAMEF18 PRAMEF19 PRAMEF2 PRAMEF20 PRAMEF27 PRAMEF4 PRAMEF5 PRAMEF6 PRAMEF7 PRAMEF8 PRAMEF9 PRCP PRDM1 PRDM14 PRDX1 PRELID2 PRF1 PRKD2 PRLHR PRLR PRM2 PRM3 PRODH2 PROKR1 PROM1 PROM2 PROS1 PROSER1 PRPS1 PRR15 PRR15L PRR20G PRR23A PRR23B PRR23E PRR33 PRR9 PRSS23 PRSS3 PRSS35 PRSS58 PRSS8 PRTG PRUNE2 PSAPL1 PSAT1 PSD2 PSG3 PSG4 PSORS1C2 PTGER2 PTGES PTGR1 PTN PTP4A1 PTPN21 PTPRE PTPRZ1 PTTG1 PTX3 PXDN PXK PYGB QPCT QPRT RAB11FIP1 RAB11FIP4 RAB15 RAB25 RAB29 RAB31 RAB3B RAB9B RADX RASD1 RASSF5 RBM47 RBMXL3 RBP7 RCBTB1 RCSD1 RDH11 REELD1 REEP1 REG1A RFK RFLNB RFPL2 RFPL4A RFPL4AL1 RFPL4B RFX6 RGN RGS13 RGS16 RGS2 RGS7 RGS8 RHEBL1 RHOBTB1 RHOU RIN2 RIPOR2 RNASE1 RND1 RNF11 RNF122 RNF128 RNF133 RNF168 ROPN1B ROR2 RORB RP2 RPH3A RRAD RSPO2 RSPO3 RSRP1 RTL1 RTL5 RTL8B RTL9 RTP3 RXFP3 S100A10 S100A13 S100A14 S100A16 S100A4 S100A6 S100A7A S1PR1 S1PR2 SAMD8 SAMHD1 SAT1 SAXO1 SBSPON SC5D SCD SCN1A SCRN1 SCUBE1 SDC1 SDCBP SEC14L5 SELENOM SELPLG SEMA3E SEMA5B SEMA6A SEMA6D SEMA7A SEPHS2 SEPTIN4 SERINC5 SERPINA10 SERPINA3 SERPINB1 SERPINB5 SERPINB6 SERPINB7 SERPINB9 SERPINE1 SERPINE2 SERPINH1 SERTAD1 SERTAD3 SESN1 SFRP1 SFRP2 SGK1 SH2D1B SH2D4A SH3PXD2A SH3TC2 SHISA3 SHISA5 SIAE SIAH1 SKIL SKP2 SLC10A5 SLC11A2 SLC12A3 SLC13A4 SLC13A5 SLC15A2 SLC15A3 SLC16A10 SLC16A12 SLC16A2 SLC16A6 SLC16A9 SLC17A5 SLC1A3 SLC1A4 SLC1A5 SLC22A11 SLC22A7 SLC25A12 SLC27A2 SLC28A2 SLC28A3 SLC29A1 SLC2A1 SLC2A3 SLC30A1 SLC30A4 SLC32A1 SLC34A2 SLC35E4 SLC35F1 SLC35F2 SLC38A1 SLC38A2 SLC38A4 SLC39A2 SLC39A8 SLC40A1 SLC43A1 SLC47A1 SLC4A11 SLC4A4 SLC4A7 SLC4A8 SLC52A3 SLC5A5 SLC66A3 SLC6A15 SLC6A19 SLC6A5 SLC6A8 SLC7A11 SLC7A2 SLC7A3 SLC7A4 SLC7A5 SLC7A7 SLC7A8 SLC8B1 SLCO2A1 SLCO4A1 SLCO4C1 SLCO5A1 SLITRK4 SMAD9 SMIM24 SMIM35 SMO SMPDL3A SMPDL3B SMTNL2 SNAI1 SNAPC2 SOAT1 SOAT2 SOCS3 SOHLH2 SORBS1 SOST SOX15 SOX17 SOX2 SOX4 SOX9 SP6 SP8 SPAG4 SPARC SPATA19 SPATS2L SPDYC SPEM3 SPHK1 SPIN4 SPINK14 SPOCD1 SPP1 SPRY1 SPRY4 SPTBN1 SPTLC2 SPTLC3 SPZ1 SQLE SRGAP1 SRRM5 SSPN SSTR1 SSU72L1 SSU72L3 SSU72L4 ST18 ST3GAL1 ST6GAL1 ST8SIA3 STARD10 STAT3 STC2 STK31 STK32B STMN1 STOM STON2 STPG4 STS STX11 SULT1B1 SULT1C4 SUSD2 SUSD6 SV2B SVOPL SYCP2 SYNE1 SYT10 SYT13 SYTL3 TAC1 TACC1 TACSTD2 TAF11L11 TAF11L12 TAF11L13 TAF11L14 TAF1L TAS1R1 TBC1D23 TBX4 TC2N TCAF1 TCEAL8 TCEAL9 TCF24 TCF7L2 TCHH TCHHL1 TCL1A TCN2 TCTN1 TDRP TEAD3 TECTA TENM3 TENT5A TENT5B TENT5C TERF2IP TET1 TET2 TEX11 TEX13C TEX19 TFCP2L1 TFEB TFPI2 TFRC TGFB2 TGFB3 TGFBR2 TGFBR3 TGM2 THBS1 THSD7A TIGD1 TIMP3 TIMP4 TINAGL1 TIPARP TKTL1 TKTL2 TLE5 TLR4 TLR7 TM4SF1 TM4SF18 TMBIM1 TMCC3 TMEM123 TMEM131L TMEM132C TMEM176A TMEM178B TMEM204 TMEM215 TMEM229A TMEM26 TMEM37 TMEM47 TMEM52B TMEM92 TMEM97 TMIGD3 TMPRSS11A TMPRSS11E TMPRSS13 TMPRSS2 TMSB10 TMT1B TMX4 TNF TNFAIP2 TNFAIP3 TNFRSF10D TNFRSF12A TNFRSF17 TNFRSF8 TNFSF13B TNFSF15 TNFSF4 TNFSF9 TNIP3 TNNI3 TNS3 TOP2A TOR1B TOX3 TP63 TP73 TPBG TPD52L3 TPM2 TPM4 TPRX1 TPRX2 TPSAB1 TPST2 TREM1 TREML2 TRH TRIB1 TRIB2 TRIB3 TRIM10 TRIM2 TRIM36 TRIM43 TRIM43B TRIM48 TRIM49 TRIM49B TRIM49C TRIM51 TRIM51G TRIM60 TRIM61 TRIM64B TRIM67 TRIM75 TRIM77 TRIML2 TRMT9B TRPM3 TRPV2 TSC22D1 TSHZ1 TSHZ3 TSPAN11 TSPAN15 TSPAN18 TSPAN2 TTLL2 TTN TUBA3C TUBA3E TUBA4A TUBAL3 TUBB TUBB2A TUBB2B TUBB4A TUBB6 TUBB8 TUBB8B TUBG2 TXNIP UACA UAP1L1 UBASH3B UBE2C UBE2J1 UBE2Q2 UBQLN3 UCHL1 UGCG UHRF1 ULBP1 ULBP3 ULK2 UMOD UNC13C UNC5B UNC80 UPB1 UPP1 UQCC4 URGCP USP17L2 USP2 USP28 USP7 VAMP1 VASH2 VAV3 VCAN VCX VENTX VGLL1 VGLL3 VIL1 VILL VIM VIP VRTN VSIG10 VSNL1 VSX2 VWA5A WARS1 WDFY1 WDR38 WDR45 WDR47 WEE2 WFDC2 WFS1 WIPF3 WLS WNK3 WNT1 WNT16 WNT9B XAGE2 XIRP1 YIPF4 YPEL2 YPEL5 ZAR1L ZBED8 ZBTB16 ZBTB20 ZC2HC1C ZC3HAV1 ZCCHC24 ZEB2 ZFAND2A ZFAND5 ZFHX4 ZFP28 ZFP57 ZFPM2 ZFYVE1 ZHX3 ZIC3 ZIK1 ZIM2 ZKSCAN4 ZNF112 ZNF114 ZNF134 ZNF14 ZNF157 ZNF165 ZNF254 ZNF256 ZNF273 ZNF280A ZNF280B ZNF292 ZNF296 ZNF34 ZNF35 ZNF350 ZNF394 ZNF416 ZNF418 ZNF420 ZNF436 ZNF468 ZNF484 ZNF501 ZNF534 ZNF578 ZNF596 ZNF610 ZNF613 ZNF618 ZNF669 ZNF670 ZNF675 ZNF676 ZNF679 ZNF703 ZNF707 ZNF711 ZNF716 ZNF727 ZNF728 ZNF736 ZNF750 ZNF766 ZNF79 ZNF792 ZNF799 ZNF804A ZNF84 ZNF845 ZNF860 ZNF878 ZNF92 ZP2 ZP3 ZSCAN10 ZSCAN4 ZSCAN5B ZSCAN5C

Column: 41592_2024_2511_MOESM6_ESM.xlsx-human-symbol
Genes (1917): A2M AADAT ABCA1 ABCB4 ABCG2 ABHD4 ACAT2 ACCSL ACOT11 ACRBP ACSF2 ACSL4 ACTC1 ACTL8 ACTN1 ACVRL1 ADAD1 ADAM15 ADAM19 ADAMTS1 ADAMTS12 ADAMTS8 ADAP2 ADCK1 ADCY8 ADCYAP1R1 ADD3 ADGRD1 ADGRG1 ADGRG5 ADGRL2 ADM ADORA1 ADRA2B AFAP1L1 AFMID AFP AGL AGPAT2 AHNAK AICDA AIF1L AIFM3 AIMP1 AK4 AKAP12 ALAS1 ALDH1A1 ALDH2 ALDH3A2 ALDOB ALOX12 ALOX15 ALOX15B ALPG ALPI ALPL ALPP AMBN AMOT AMOTL1 AMOTL2 AMPD3 ANGPTL2 ANK3 ANKLE1 ANKRD1 ANKRD18B ANKRD30A ANKRD33 ANKRD35 ANKRD61 ANP32E ANPEP ANTXR2 ANXA1 ANXA2 ANXA3 ANXA6 AOX1 APBA1 APELA APOA1 APOA5 APOBEC3C APOC1 APOE APOL1 APOOL APRT AQP1 AQP3 AQP5 ARC ARGFX ARHGEF15 ARHGEF37 ARID5B ARL4C ARL4D ARMC2 ARMCX1 ARMCX2 ARRDC2 ARRDC3 ARRDC4 ARRDC5 ARSL ART1 ASAH1 ASH2L ASRGL1 ASS1 ATF3 ATG2A ATG3 ATG9B ATOSA ATP12A ATP1B1 ATP2B4 ATP4B ATP6V0A4 ATP6V0D2 ATP6V1E2 ATP8B2 AURKC AXL AZGP1 B2M B3GNT2 B3GNT7 B4GALNT2 BAG2 BAG4 BAK1 BAMBI BANF2 BASP1 BCAT1 BCL11A BCL2 BCL2L10 BCOR BECN2 BEND4 BEST2 BFSP1 BHLHE40 BHMT BICC1 BIK BIN1 BLVRB BMP15 BMP2 BMP4 BMP6 BNIP5 BOD1 BOD1L2 BPGM BRINP2 BRS3 BSND BSPRY BTG2 BTG4 BTN1A1 BTNL3 BTRC C11orf86 C11orf87 C13orf46 C17orf100 C19orf85 C1QTNF3 C1QTNF6 C1R C1orf116 C1orf198 C1orf21 C21orf91 C3orf70 C6orf132 C6orf15 C8B C8orf58 CA1 CA12 CA2 CA4 CA8 CABCOCO1 CACHD1 CACNG3 CACNG6 CADM1 CALB1 CALCB CALD1 CALML3 CAMK2A CAMK2D CAP2 CAPG CAPN13 CAPN2 CAPN5 CAPN6 CARD10 CARMIL1 CARNS1 CAT CAV1 CAVIN1 CBFA2T2 CBLB CBLC CBLN1 CCDC146 CCDC149 CCDC158 CCDC170 CCDC181 CCDC25 CCDC27 CCDC80 CCDC83 CCDC89 CCK CCKBR CCL8 CCN1 CCN2 CCN3 CCN4 CCNA1 CCNB3 CCND1 CCND2 CCNE1 CCNO CCNP CCPG1 CCR7 CCR8 CCT8L2 CD163 CD200 CD24 CD248 CD274 CD276 CD300E CD320 CD36 CD53 CD55 CD6 CD80 CD81 CD9 CDC42EP1 CDC42EP4 CDCA7L CDH11 CDH19 CDH2 CDH3 CDHR1 CDHR2 CDK6 CDKN1A CDKN1C CDKN2AIP CDKN2C CDX1 CDX2 CDX4 CEACAM1 CEACAM6 CEP85L CER1 CFAP418 CFAP58 CFAP92 CFAP97 CFLAR CFP CGA CGB3 CGB5 CGB7 CHAC1 CHDH CHGA CHP2 CHST2 CHST3 CHST4 CIART CIDEC CIMIP2C CIROP CLCN1 CLDN1 CLDN10 CLDN19 CLDN3 CLDN4 CLEC10A CLEC1A CLEC2B CLEC4E CLIC1 CLIC2 CLK4 CLMP CLVS2 CMBL CMYA5 CNIH3 CNKSR3 CNMD CNNM2 CNR2 COL1A1 COL1A2 COL21A1 COL22A1 COL4A1 COL4A2 COL5A1 COMP COPS8 CORO1A COTL1 CPHXL2 CPLX2 CPM CPN1 CPO CPVL CRIP2 CRIPTO CRMP1 CROT CRYBB1 CRYBG1 CRYL1 CSRNP1 CSRNP3 CSRP1 CST1 CST2 CTSE CTSF CTSH CUL2 CUL5 CXADR CXCL12 CXCR4 CYP11A1 CYP19A1 CYP1A1 CYP1B1 CYP24A1 CYP26A1 CYP2B6 CYP2C9 CYP2S1 CYP39A1 CYRIA DAB2 DACT2 DAPK1 DAW1 DAZL DBR1 DCAF8L2 DCDC2 DCLK1 DCLK2 DCSTAMP DCT DDIAS DDIT3 DDIT4 DDIT4L DDX3Y DDX4 DDX53 DENND2C DENND2D DEPDC1 DEPDC7 DEPP1 DEPTOR DGKA DHCR24 DHCR7 DIRAS3 DKK4 DLC1 DLEU7 DLG5 DLK1 DLK2 DLL4 DLX3 DLX5 DNAAF19 DNAH10 DNAH11 DNAH9 DNAJC6 DNASE1L3 DNHD1 DNMT1 DNMT3B DNMT3L DOK7 DOP1A DPP4 DPP6 DPPA2 DPPA4 DPPA5 DPRX DRC11 DRD1 DRGX DSC1 DSG3 DSP DST DUSP1 DUSP4 DUSP5 DUSP6 DUXA DUXB EBLN1 ECM1 EDN2 EDNRB EEIG2 EFCAB8 EFHD1 EFNA1 EFNA4 EFNB3 EFR3B EGFLAM EGLN3 EGR1 EGR2 EGR4 EHD3 EID3 EIF1AY EIF2B2 EIF4A3 ELF3 ELOVL4 ELOVL6 EMP2 EMX1 ENC1 ENDOU ENG ENO2 ENPEP ENPP4 ENTREP1 EOMES EPAS1 EPB41L3 EPCAM EPGN EPHA2 EPHA4 EPHA6 EPHA7 EPHX3 EPS8L1 EPSTI1 ERAS ERBB4 ERG ERRFI1 ERVFRD-1 ERVH48-1 ERVMER34-1 ERVV-1 ERVV-2 ERVW-1 ESRRB ESRRG ETNPPL ETV4 EVA1A EVX2 EXOC3L2 EXPH5 EZHIP F2RL1 F3 F5 FABP2 FABP3 FABP5 FABP7 FADS1 FADS2 FAM110A FAM124A FAM13A FAM151A FAM162B FAM167A FAM234A FAM240A FAM43A FAM47A FAM89A FAM90A1 FAM90A24 FASLG FBLN1 FBLN7 FBN1 FBP1 FBXL20 FBXO47 FBXO5 FBXW12 FCER1A FCER2 FCMR FCRL3 FDFT1 FDPS FGA FGF10 FGF14 FGF19 FGF2 FGF23 FGF4 FGF9 FGFBP1 FGFR1 FGFR2 FGG FHDC1 FHL1 FHL2 FKBPL FLNB FLRT3 FMO1 FMR1NB FN1 FOLR1 FOS FOSB FOXA2 FOXF2 FOXH1 FOXR1 FOXR2 FPR3 FRAT2 FRG2B FRG2C FRMD4B FRMPD4 FRRS1 FRZB FSCN1 FSTL1 FTCD FUT3 FXYD4 FYB1 FZD5 FZD7 GAB1 GABARAPL1 GABRA4 GABRA6 GABRB3 GABRQ GABRR3 GADD45A GADD45B GAGE2A GALK1 GALNT10 GALNT7 GAST GATA2 GATA3 GATA4 GATA5 GATA6 GCH1 GCM1 GCNA GCNT2 GCNT3 GDAP1 GDF11 GDF15 GDF3 GDF9 GDPD1 GDPD2 GEM GEMIN5 GFPT2 GFRA2 GGACT GINS3 GJA1 GJA5 GK GLIPR2 GLS GLUL GLYATL1 GM2A GML GMNC GNA12 GNA14 GNAI1 GNG12 GNPDA2 GNRH2 GPAT3 GPATCH3 GPC3 GPCPD1 GPD2 GPM6B GPR101 GPR155 GPR156 GPR160 GPR161 GPR17 GPR176 GPR78 GPRC5A GPRC5B GPRC5C GPRIN2 GPX2 GPX7 GRAMD2A GRAMD2B GRB7 GREM2 GRHL1 GRHL3 GRIK3 GRK1 GRM6 GRN GSC GSN GSTO1 GSTP1 GUCY1A1 GYPC H1-0 H1-1 H1-2 H1-7 H1-8 H2AC6 H2AZ1 H2BC21 H2BC4 H2BC8 H3-7 H3C1 H3Y1 H3Y2 H4C3 HABP2 HAND1 HAND2 HAO2 HAP1 HAPLN1 HAS2 HAS3 HAVCR1 HAVCR2 HBEGF HCK HDAC9 HDC HEATR9 HEG1 HEPH HERC6 HERPUD1 HEY1 HEYL HHEX HHLA1 HIPK3 HLA-C HLA-F HLA-G HMGCR HMGCS1 HMGCS2 HMOX1 HNF1B HNF4A HNRNPCL3 HOPX HORMAD1 HOXB13 HOXC12 HPCAL4 HPF1 HPGD HRH1 HRNR HS3ST1 HS3ST4 HSD17B1 HSD17B2 HSD3B1 HSF2BP HSPA1A HSPA1B HSPA2 HSPA5 HSPA6 HSPB1 HSPB8 HSPD1 HSPG2 HTR1D HYLS1 ID1 ID2 ID3 IDH1 IDO2 IER3 IER5 IFI16 IFI6 IFITM1 IFITM2 IFITM3 IGFBP1 IGFBP3 IGFBP6 IGSF1 IGSF11 IKZF1 IL17C IL1A IL1RAPL1 IL1RN IL21 IL2RB IL32 IL33 IL36RN IL6R IL6ST IMPDH1 INA INAVA INPP5D INSM2 INSYN2B INTS6L IP6K3 IPO8 IQCF2 IQCN IQGAP2 IQSEC3 IRAG2 IRF4 IRF6 IRGQ IRX4 ISM2 ISOC2 ITGA1 ITGA5 ITGB4 ITGB8 ITIH1 ITIH5 ITM2C IVNS1ABP JADE2 JAG1 JAML JCAD JMY JPH2 JUN JUP KALRN KATNAL1 KCNA1 KCNA3 KCNB1 KCNF1 KCNG3 KCNIP3 KCNJ1 KCNJ16 KCNK10 KCNK9 KCNS2 KCTD12 KDM4E KDM4F KDM5B KDM5D KHDC1L KHDC3L KIAA0040 KIAA1191 KIAA1217 KIF20A KIF21A KIF26B KIF5A KIT KITLG KLB KLF10 KLF17 KLF18 KLF3 KLF4 KLF6 KLHL11 KLHL15 KLHL32 KLHL38 KLHL40 KLK11 KLK13 KLK5 KNG1 KPNA7 KRT16 KRT17 KRT18 KRT19 KRT23 KRT7 KRT73 KRT8 KRT80 KRTAP24-1 KRTAP4-1 KYNU L1TD1 LACRT LAD1 LAMA1 LAMB1 LAMB4 LAMC2 LAMP2 LAMP5 LANCL3 LARGE2 LBH LCP1 LDAF1 LDB3 LDHA LDLR LEF1 LEFTY1 LEFTY2 LEP LEUTX LGALS16 LGALS2 LGALS3 LGALS3BP LGMN LGR4 LGR5 LHX1 LILRA6 LIMA1 LIMCH1 LIPC LIPG LIPH LIPI LITAF LMBR1L LMOD3 LNP1 LOC122394732 LOC122455340 LOC124901872 LPAR2 LPAR3 LPAR5 LPCAT3 LRATD1 LRIT2 LRP2 LRP4 LRRC10B LRRC17 LRRC32 LRRC58 LRRC7 LRRIQ4 LRRTM3 LTA LUZP4 LY6E LY6G6C LYN LYPD3 LYPD5 LYPD6B LYZ MACIR MAEL MAGEA11 MAGEA12 MAGEA3 MAGEA4 MAGEA6 MAGEB2 MAGEB3 MAGED1 MAGED2 MAGEE2 MAJIN MAK MAN1C1 MAP10 MAP1A MAP1B MAP3K7CL MAP4K1 MAP9 MARCHF4 MARCKS MARVELD2 MBD3L2 MBD3L2B MBD3L3 MBD3L5 MBNL3 MCAM MCF2 MCIDAS MCL1 MCTP2 MET MEX3B MFN1 MFSD2A MGAT4C MGST1 MIXL1 MKRN1 MLF1 MLLT11 MMP2 MNDA MOGAT2 MOS MOSPD1 MPP1 MRGPRE MRGPRX1 MROH9 MSANTD5 MSC MSH6 MSLN MSMO1 MSN MSRA MSX2 MT1G MT1H MT1X MTMR14 MTNR1A MUC1 MUC15 MUC4 MUCL1 MUCL3 MUSK MVD MX1 MXD1 MXRA8 MYBPHL MYC MYCL MYCN MYCT1 MYD88 MYEOV MYL4 MYLIP MYO10 MYO15A MYO16 MYOCOS MYOD1 MYOF MYOZ2 MYRF NAALAD2 NABP1 NAGA NANOG NANOGNB NATD1 NAV1 NCBP2AS2 NCCRP1 NDRG2 NECTIN4 NEDD9 NEFH NEFL NEFM NEO1 NET1 NEU3 NEUROD4 NFIA NFKBIA NFYA NIBAN1 NID1 NID2 NIM1K NINJ1 NIPAL1 NKX2-5 NKX2-6 NKX3-1 NLGN3 NLRP11 NLRP13 NLRP4 NLRP5 NLRP7 NLRP9 NMI NMU NNT NODAL NOS2 NOX5 NPAP1 NPC1L1 NPFFR1 NPM2 NPNT NPTX1 NPTX2 NPY1R NQO1 NR1H4 NR2E1 NR2F2 NR3C2 NR6A1 NRAP NRBP2 NRCAM NRIP3 NRP1 NTRK3 NTSR1 NUAK1 NUAK2 NUDT12 NXF3 NXPE2 NYX OAT OCLN ODAM OLAH OLFM1 OLFM3 OLFML2B OLFML3 OLR1 OOEP OOSP2 OOSP4A OOSP4B OPN1LW OPRD1 OR10G8 OR10Z1 OR11A1 OR13A1 OR1J1 OR1J2 OR1K1 OR1L1 OR2S2 OR2T6 OR2V2 OR2Z1 OR51A7 OR5A1 OR6B2 OR6F1 OR8B4 OR9Q1 ORAI3 OSBPL10 OSM OSR2 OTUB2 OTX2 OVOL1 OXGR1 P2RY6 P4HA1 PABIR3 PABPN1L PADI1 PADI6 PAG1 PAGE2B PALM2AKAP2 PAMR1 PAPOLB PAQR9 PARP12 PARP14 PARP9 PASD1 PAX6 PBDC1 PCDH1 PCDH18 PCDH19 PCDH7 PCDH8 PCDH9 PCDHAC2 PCDHB10 PCDHB7 PCDHB8 PCDHGA11 PCDHGA4 PCDHGA8 PCDHGB3 PCDHGB7 PCDHGC4 PCDHGC5 PCP2 PCP4L1 PCSK9 PDCD4 PDCL3 PDE2A PDE3A PDE8B PDGFA PDGFRA PDK3 PDLIM1 PDLIM2 PDPN PDZRN4 PEAR1 PEG10 PERP PEX11A PFKFB3 PGA5 PGBD4 PGBDF PGC PGCKA1 PGF PGM1 PGRMC1 PHACTR3 PHEX PHGDH PHLDA1 PHLDA2 PHLDB2 PHLDB3 PHOSPHO1 PI16 PIK3AP1 PIK3IP1 PIK3R5 PIM1 PIM2 PIMREG PIP5K1B PITPNM2 PITX2 PKD1 PKDREJ PKIA PKP2 PKP3 PLA2G15 PLA2G2A PLA2G2F PLA2G4F PLAAT5 PLAU PLBD1 PLCD1 PLCXD2 PLD3 PLD4 PLEK2 PLEKHA6 PLEKHB1 PLEKHF1 PLEKHF2 PLEKHG1 PLEKHO2 PLIN2 PLK2 PLLP PLOD1 PLP1 PLPP1 PLPP2 PLS1 PLS3 PLSCR1 PLTP PLXDC2 PLXNA2 PLXNA4 PLXNB1 PLXNB3 PMAIP1 PMEPA1 PMP2 PNMA1 PNMA5 PNP PNRC1 PODXL POGLUT3 POU2AF2 POU5F1 PPFIA4 PPM1D PPP1R14A PPP1R15A PPP1R17 PPP1R3A PPP1R3B PPP1R3C PPP1R3D PPT1 PRAME PRAMEF11 PRAMEF12 PRAMEF13 PRAMEF14 PRAMEF15 PRAMEF17 PRAMEF18 PRAMEF19 PRAMEF2 PRAMEF20 PRAMEF27 PRAMEF4 PRAMEF5 PRAMEF6 PRAMEF7 PRAMEF8 PRAMEF9 PRCP PRDM1 PRDM14 PRDX1 PRELID2 PRF1 PRKD2 PRLHR PRLR PRM2 PRM3 PRODH2 PROKR1 PROM1 PROM2 PROS1 PROSER1 PRPS1 PRR15 PRR15L PRR20G PRR23A PRR23B PRR23E PRR33 PRR9 PRSS23 PRSS3 PRSS35 PRSS58 PRSS8 PRTG PRUNE2 PSAPL1 PSAT1 PSD2 PSG3 PSG4 PSORS1C2 PTGER2 PTGES PTGR1 PTN PTP4A1 PTPN21 PTPRE PTPRZ1 PTTG1 PTX3 PXDN PXK PYGB QPCT QPRT RAB11FIP1 RAB11FIP4 RAB15 RAB25 RAB29 RAB31 RAB3B RAB9B RADX RASD1 RASSF5 RBM47 RBMXL3 RBP7 RCBTB1 RCSD1 RDH11 REELD1 REEP1 REG1A RFK RFLNA RFLNB RFPL2 RFPL4A RFPL4AL1 RFPL4B RFX6 RGN RGS13 RGS16 RGS2 RGS7 RGS8 RHEBL1 RHOBTB1 RHOU RIN2 RIPOR2 RNASE1 RND1 RNF11 RNF122 RNF128 RNF133 RNF168 ROPN1B ROR2 RORB RP2 RPH3A RRAD RSPO2 RSPO3 RSRP1 RTL1 RTL5 RTL8B RTL9 RTP3 RXFP3 S100A10 S100A13 S100A14 S100A16 S100A4 S100A6 S100A7A S1PR1 S1PR2 SAMD8 SAMHD1 SAT1 SAXO1 SBSPON SC5D SCD SCN1A SCRN1 SCUBE1 SDC1 SDCBP SEC14L5 SELENOM SELPLG SEMA3E SEMA5B SEMA6A SEMA6D SEMA7A SEPHS2 SEPTIN4 SERINC5 SERPINA10 SERPINA3 SERPINB1 SERPINB5 SERPINB6 SERPINB7 SERPINB9 SERPINE1 SERPINE2 SERPINH1 SERTAD1 SERTAD3 SESN1 SFRP1 SFRP2 SGK1 SH2D1B SH2D4A SH3PXD2A SH3TC2 SHISA3 SHISA5 SIAE SIAH1 SKIL SKP2 SLC10A5 SLC11A2 SLC12A3 SLC13A4 SLC13A5 SLC15A2 SLC15A3 SLC16A10 SLC16A12 SLC16A2 SLC16A6 SLC16A9 SLC17A5 SLC1A3 SLC1A4 SLC1A5 SLC22A11 SLC22A7 SLC25A12 SLC27A2 SLC28A2 SLC28A3 SLC29A1 SLC2A1 SLC2A3 SLC30A1 SLC30A4 SLC32A1 SLC34A2 SLC35E4 SLC35F1 SLC35F2 SLC38A1 SLC38A2 SLC38A4 SLC39A2 SLC39A8 SLC40A1 SLC43A1 SLC47A1 SLC4A11 SLC4A4 SLC4A7 SLC4A8 SLC52A3 SLC5A5 SLC66A3 SLC6A15 SLC6A19 SLC6A5 SLC6A8 SLC7A11 SLC7A2 SLC7A3 SLC7A4 SLC7A5 SLC7A7 SLC7A8 SLC8B1 SLCO2A1 SLCO4A1 SLCO4C1 SLCO5A1 SLITRK4 SMAD9 SMIM24 SMIM35 SMO SMPDL3A SMPDL3B SMTNL2 SNAI1 SNAPC2 SOAT1 SOAT2 SOCS3 SOHLH2 SORBS1 SOST SOX15 SOX17 SOX2 SOX4 SOX9 SP6 SP8 SPAG4 SPARC SPATA19 SPATS2L SPDYC SPEM3 SPHK1 SPIN4 SPINK14 SPOCD1 SPP1 SPRY1 SPRY4 SPTBN1 SPTLC2 SPTLC3 SPZ1 SQLE SRGAP1 SRRM5 SSPN SSTR1 SSU72L1 SSU72L3 SSU72L4 ST18 ST3GAL1 ST6GAL1 ST8SIA3 STARD10 STAT3 STC2 STK31 STK32B STMN1 STOM STON2 STPG4 STS STX11 SULT1B1 SULT1C4 SUSD2 SUSD6 SV2B SVOPL SYCP2 SYNE1 SYT10 SYT13 SYTL3 TAC1 TACC1 TACSTD2 TAF11L11 TAF11L12 TAF11L13 TAF11L14 TAF1L TAS1R1 TBC1D23 TBX4 TC2N TCAF1 TCEAL8 TCEAL9 TCF24 TCF7L2 TCHH TCHHL1 TCL1A TCN2 TCTN1 TDRP TEAD3 TECTA TENM3 TENT5A TENT5B TENT5C TERF2IP TET1 TET2 TEX11 TEX13C TEX19 TFCP2L1 TFEB TFPI2 TFRC TGFB2 TGFB3 TGFBR2 TGFBR3 TGM2 THBS1 THSD7A TIGD1 TIMP3 TIMP4 TINAGL1 TIPARP TKTL1 TKTL2 TLE5 TLR4 TLR7 TM4SF1 TM4SF18 TMBIM1 TMCC3 TMEM123 TMEM131L TMEM132C TMEM176A TMEM178B TMEM204 TMEM215 TMEM229A TMEM26 TMEM37 TMEM47 TMEM52B TMEM92 TMEM97 TMIGD3 TMPRSS11A TMPRSS11E TMPRSS13 TMPRSS2 TMSB10 TMT1B TMX4 TNF TNFAIP2 TNFAIP3 TNFRSF10D TNFRSF12A TNFRSF17 TNFRSF8 TNFSF13B TNFSF15 TNFSF4 TNFSF9 TNIP3 TNNI3 TNS3 TOP2A TOR1B TOX3 TP63 TP73 TPBG TPD52L3 TPM2 TPM4 TPRX1 TPRX2 TPSAB1 TPST2 TREM1 TREML2 TRH TRIB1 TRIB2 TRIB3 TRIM10 TRIM2 TRIM36 TRIM43 TRIM43B TRIM48 TRIM49 TRIM49B TRIM49C TRIM51 TRIM51G TRIM60 TRIM61 TRIM64B TRIM67 TRIM75 TRIM77 TRIML2 TRMT9B TRPM3 TRPV2 TSC22D1 TSHZ1 TSHZ3 TSPAN11 TSPAN15 TSPAN18 TSPAN2 TTLL2 TTN TUBA3C TUBA3E TUBA4A TUBAL3 TUBB TUBB2A TUBB2B TUBB4A TUBB6 TUBB8 TUBB8B TUBG2 TXNIP UACA UAP1L1 UBASH3B UBE2C UBE2J1 UBE2Q2 UBQLN3 UCHL1 UGCG UHRF1 ULBP1 ULBP3 ULK2 UMOD UNC13C UNC5B UNC80 UPB1 UPP1 UQCC4 URGCP USP17L2 USP2 USP28 USP7 VAMP1 VASH2 VAV3 VCAN VCX VENTX VGLL1 VGLL3 VIL1 VILL VIM VIP VRTN VSIG10 VSNL1 VSX2 VWA5A WARS1 WDFY1 WDR38 WDR45 WDR47 WEE2 WFDC2 WFS1 WIPF3 WLS WNK3 WNT1 WNT16 WNT9B XAGE2 XIRP1 YIPF4 YPEL2 YPEL5 ZAR1L ZBED8 ZBTB16 ZBTB20 ZC2HC1C ZC3HAV1 ZCCHC24 ZEB2 ZFAND2A ZFAND5 ZFHX4 ZFP28 ZFP57 ZFPM2 ZFYVE1 ZHX3 ZIC3 ZIK1 ZIM2 ZKSCAN4 ZNF112 ZNF114 ZNF134 ZNF14 ZNF157 ZNF165 ZNF254 ZNF256 ZNF273 ZNF280A ZNF280B ZNF292 ZNF296 ZNF34 ZNF35 ZNF350 ZNF394 ZNF416 ZNF418 ZNF420 ZNF436 ZNF468 ZNF484 ZNF501 ZNF534 ZNF578 ZNF596 ZNF610 ZNF613 ZNF618 ZNF669 ZNF670 ZNF675 ZNF676 ZNF679 ZNF703 ZNF707 ZNF711 ZNF716 ZNF727 ZNF728 ZNF736 ZNF750 ZNF766 ZNF79 ZNF792 ZNF799 ZNF804A ZNF84 ZNF845 ZNF860 ZNF878 ZNF92 ZP2 ZP3 ZSCAN10 ZSCAN4 ZSCAN5B ZSCAN5C
